Paper: PMC4540636
Gene lists read by software from the paper's tables and supplementary files (Rummagene). Names were converted to human gene symbols, whatever the organism studied; row order is not kept.

Column: v1.xml-Table_2-Locus
Genes (18): ABCA7, BIN1, CASS4, CD2AP, CD33, CELF1, CLU, CR1, EPHA1, FERMT2, INPP5D, MEF2C, MS4A6E, NME8, PICALM, SLC24A4, SORL1, ZCWPW1

Column: v1.xml-Table_2-RefSeq_Gene_Name
Genes (54): ABCA7, ARHGAP45, ATG16L1, BIN1, C1QTNF4, CASS4, CD2AP, CD33, CELF1, CLCN1, CLU, CNN2, CR1, CR2, CSTF1, CYP27C1, EED, EPHA1, FAM180B, FERMT2, GCNT7, GPX4, GRIN3B, HLA-DQA1, HLA-DRB1, IGLON5, INPP5D, KBTBD4, MEF2C, MEPCE, MS4A2, MS4A3, MS4A4A, MS4A4E, MS4A6A, MTCH2, PICALM, POLR2E, PPP1R35, PTK2B, RAPSN, SBNO2, SCARA3, SIGLEC9, SIGLECL1, SLC24A4, SORL1, TAS2R41, TAS2R60, TMEM259, TRIM35, VSIG10L, ZCWPW1, ZYX
